Source: Rummagene, which extracts columns of genes from supplementary tables. Genes are given as human symbols even where the study used another organism, and not in the table's order.

Genes (255): AAAS, ABCB6, ADORA2B, ADPGK, AGL, AGRN, AK3, AK4, AKR1A1, ALDH7A1, ALDH9A1, ALDOA, ALDOB, ALDOC, ALG1, ANG, ANGPTL4, ANKZF1, ARPP19, ARTN, AURKA, B3GALT6, B3GAT1, B3GAT3, B3GNT3, B4GALT1, B4GALT2, B4GALT4, B4GALT7, BIK, BPGM, BPNT1, CACNA1H, CAPN5, CASP6, CD44, CDK1, CENPA, CHPF, CHPF2, CHST1, CHST12, CHST2, CHST4, CHST6, CITED2, CLDN3, CLDN9, CLN6, COG2, COL5A1, COPB2, CTH, CXCR4, CYB5A, DCN, DDIT4, DEPDC1, DLD, DPYSL4, DSC2, ECD, EFNA3, EGFR, EGLN3, ELF3, ENO1, ENO2, ENO3, ERO1A, EXT1, EXT2, FAM162A, FBP2, FKBP4, FUT8, G6PD, GAL3ST1, GALE, GALK1, GALK2, GAPDH, GAPDHS, GCK, GCKR, GCLC, GFPT1, GFUS, GLCE, GLRX, GMPPA, GMPPB, GNE, GNPDA1, GNPDA2, GOT1, GOT2, GPC1, GPC3, GPC4, GPI, GPR87, GUSB, GYS1, GYS2, HAX1, HDLBP, HK1, HK2, HK3, HMMR, HOMER1, HS2ST1, HS6ST2, HSPA5, IDH1, IDUA, IER3, IGFBP3, IL13RA1, IRS2, ISG20, KDELR3, KIF20A, KIF2A, LCT, LDHA, LDHC, LHPP, LHX9, MDH1, MDH2, ME1, ME2, MED24, MERTK, MET, MIF, MIOX, MPI, MXI1, NANP, NASP, NDC1, NDST3, NDUFV3, NOL3, NSDHL, NT5E, NUP107, NUP133, NUP153, NUP155, NUP160, NUP188, NUP205, NUP210, NUP214, NUP35, NUP37, NUP42, NUP43, NUP50, NUP54, NUP58, NUP62, NUP85, NUP88, NUP93, NUP98, P4HA1, P4HA2, PAM, PAXIP1, PC, PDK3, PFKFB1, PFKFB2, PFKFB3, PFKFB4, PFKL, PFKM, PFKP, PGAM1, PGK1, PGK2, PGLS, PGM2, PGM2L1, PGP, PHKA2, PKLR, PKM, PKP2, PLOD1, PLOD2, PMM2, POLR3K, POM121, POM121C, PPFIA4, PPIA, PPP2CA, PPP2CB, PPP2R1A, PPP2R1B, PPP2R5D, PRKACA, PRKACB, PRKACG, PRPS1, PSMC4, PYGB, PYGL, QSOX1, RAE1, RANBP2, RBCK1, RPE, RRAGD, SAP30, SDC1, SDC2, SDC3, SDHC, SEC13, SEH1L, SLC16A3, SLC25A10, SLC25A13, SLC35A3, SLC37A4, SOD1, SOX9, SPAG4, SRD5A3, STC1, STC2, STMN1, TALDO1, TFF3, TGFA, TGFBI, TKTL1, TPBG, TPI1, TPR, TPST1, TXN, UGP2, VCAN, VEGFA, VLDLR, XYLT2, ZNF292
Column: Data_Sheet_2.xlsx-255_glycolysis-255_glycolysis-related_genes_in_lung_adenocarcinoma
Caption: 43 genes were calculated using the 2–ΔΔCT method. The primer sequences are listed in **Supplementary Data Sheet 2**  Click here for additional data file

Genes (302): AARD, ABCA8, ABI3BP, ACADL, ACKR1, ADAMTS1, ADAMTS8, ADGRE1, ADGRE3, ADH1B, ADRB1, ADRB2, AFF3, AGER, AGTR1, AKR1B15, AKR1C4, ALDH1A1, ALKAL2, ANGPT1, ANKRD33B, ANOS1, AOC3, AOX1, APOA1, APOH, AQP4, ARHGAP31, ARTN, ATP1A2, ATP6V0A4, BCAS1, BEX1, BTNL9, C11orf86, CA3, CALB2, CALCRL, CALML3, CALML5, CAMP, CASQ2, CAV1, CAV2, CAVIN2, CCL14, CCL23, CCM2L, CCNP, CD300E, CD300LG, CD36, CDO1, CES1, CFD, CHI3L2, CHRDL1, CHRNA9, CIMAP1C, CLDN11, CLDN5, CLEC1A, CLEC3B, CLIC5, CNTN1, CNTN6, COL6A6, CPB2, CRTAC1, CST5, CT83, CXCR1, CXCR2, CYBRD1, CYP17A1, CYP4B1, CYS1, CYYR1, DACH1, DAPK2, DCDC2, DNASE1L3, DUOX1, EDNRB, EFCC1, EMCN, EMP2, F11, FABP4, FABP5, FAM107A, FAM110D, FAM177B, FCN3, FGF2, FGFBP2, FGFR4, FHL1, FHL5, FIBIN, FNDC1, FOXF1, FPR1, FPR2, FRMD3, FURIN, FXYD1, GDF10, GFRA1, GIMAP8, GKN2, GPC3, GPD1, GPIHBP1, GPM6A, GPR146, GPX3, GRIA1, GRP, GSTM5, H1-3, H1-4, H1-5, H2AC12, H2AC17, H2BC13, H2BC17, H3C11, H3C12, H3C2, H3C3, H3C6, H4C3, HHATL, HHIP, HIGD1B, HOXC10, HSD17B6, HSPB6, HSPB8, IL33R, IL7R, INMT, ITLN1, ITLN2, ITPKA, JAM2, JSRP1, KCNK3, KLB, KRT16, LAMP3, LDB2, LEFTY2, LEPR, LGI3, LGR5, LHFPL3, LIMS2, LIN7A, LRRC36, LRRK2, LY6D, LYVE1, MAGEA10, MAMDC2, MARCO, MCEMP1, MFAP4, MGAT3, MME, MMRN1, MS4A15, MS4A2, MSR1, MT1A, MT1M, MYOZ1, MYRIP, NCKAP5, NECAB1, NIM1K, NPR1, NR4A3, NRCAM, NTSR1, NXPH3, OGN, OLR1, PAEP, PCOLCE2, PDE2A, PDK4, PDZD2, PEBP4, PENK, PGM5, PHACTR1, PID1, PKNOX2, PLA2G1B, PLA2G3, PLA2G4F, PLAC9, PLCXD3, POU6F2, PRB3, PRG4, PRR4, PTGFR, PTH1R, PTX3, RADIL, RADX, RAMP2, RAMP3, RAPGEF4, RASGRF1, REEP1, REG4, RGS9, RNF186, ROBO2, ROBO4, RSPO1, RSPO4, S100A12, S100A3, S100P, S1PR1, SBSPON, SCGB1A1, SCGB2A1, SCN4B, SCN7A, SCUBE1, SEMA5A, SERTM1, SFRP5, SFTPA1, SFTPA2, SFTPC, SFTPD, SGCG, SIGLEC6, SIRPB1, SLC14A1, SLC19A3, SLC1A1, SLC39A8, SLIT2, SLIT3, SMAD9, SMOC1, SNAP25, SOCS2, SOSTDC1, SOX17, SOX21, SOX7, SP8, SPAAR, SPINK1, SRPX, STAC2, STX11, STXBP6, SULT1C4, SVEP1, SYNDIG1L, SYP, SYT4, TAL1, TAMALIN, TBX3, TCEAL2, TCF21, TENT5B, TFF2, TGFBR3, THBD, TINCR, TM4SF5, TMEM100, TNFSF11, TNS1, TNXB, TPPP3, TTLL7, VEGFD, VEPH1, VIPR1, VSIG4, VSNL1, VWF, WASF3, WDR72, WFDC12, WNT3A, ZBTB16, ZCCHC12, ZNF385B
Column: Data_Sheet_2.xlsx-384_DEGs-384_differentially_expressed_genes_between_2_cluster
Caption: 43 genes were calculated using the 2–ΔΔCT method. The primer sequences are listed in **Supplementary Data Sheet 2**  Click here for additional data file

Genes (43): AK4, ALDOA, ARTN, AURKA, B4GALT2, BIK, CASP6, CENPA, CHPF, CHST4, CLDN3, CLDN9, COL5A1, CTH, DCN, DEPDC1, DPYSL4, EFNA3, EGLN3, FKBP4, G6PD, GAPDH, GAPDHS, GFPT1, GMPPA, GOT1, GPR87, HS6ST2, HSPA5, IER3, KIF20A, LDHA, MIF, MIOX, NDC1, NUP155, PFKP, PGM2L1, PKP2, SLC25A10, SLC25A13, SPAG4, TGFA
Column: fcell-09-645482.nxml--Gene
Caption: that only 43 genes were significantly associated with overall survival (all p < 0.05) (**Table 1**)  Differentially expressed 43 glycolysis-related genes in lung adenocarcinomaAK4ALDOAARTNAURKAB4GALT2BIKCASP6CENPACHPFCHST4CLDN3CLDN9COL5A1CTHDCNDEPDC1DPYSL4EFNA3EGLN3FKBP4G6PDGAPDHGAPDHSGFPT1GMPPAGOT1GPR87HS6ST2HSPA5IER3KIF20ALDHAMIFMIOXNDC1NUP155PFKPPGM2L1PKP2SLC25A10SLC25A13SPAG4TGFA

Paper: PMC8339438
